Paper: PMC11565166
Source: Rummagene, which extracts columns of genes from supplementary tables. Genes are given as human symbols even where the study used another organism, and not in the table's order.

Column: can-23-2631_table_s1_suppst1.xlsx-KL_KP_C_K_N_36-Supplementary_Table_S1_Gene_candidates_significantly_upregulated_in_KL_vs_KP_invasive_spheroids_with_respect_to_K_C
Genes (31): LDLRAD4, SPINK6, DSG4, SLC47A1, KRTAP13-2, TSPAN2, KIT, FLT1, MYOM2, SHISAL1, TRIML2, KCNC3, CYP26B1, HEPHL1, RHCG, TBXA2R, SMOC2, SSX1, BMP6, COL5A1, GOLGA6L2, SCNN1G, AKR1B15, SULT1E1, RGS2, RAI2, CSF2, EMP1, ONECUT3, FCAR, PAGE3
